Gene lists read by software from the paper's tables and supplementary files (Rummagene). Names were converted to human gene symbols, whatever the organism studied; row order is not kept.

Genes (156): ACTG2 ADAM19 ADAP1 ADGRG2 ADGRL2 ALKBH8 ANKRD33 ANKS1B ANO4 ARRDC4 ASNS B3GALNT1 BID BST2 CA14 CASZ1 CBX5 CD74 CDH18 CDH3 CELSR3 CERS4 CES1 CHSY3 CKAP4 CKMT1A CKMT1B COL15A1 CTSD CTSG CYBRD1 CYP2J2 DAZ4 DGKI DHRS3 DLX5 DMRT2 DSE EBPL ECHDC3 EEF1A2 EFEMP1 EFHD1 EML1 ESRRA EYA2 FAM163A FBXL13 FCGBP FGF12 FHL1 FIBP GABBR2 GAD1 GAGE12B GAGE12C GAGE12E GAGE12H GAGE2B GAGE5 GAGE6 GAMT GBP2 GDF15 GLDC GPC4 H1-0 HLA-DRA HOXD13 HTATIP2 ICA1 IGFBP7 IGSF3 IRS1 ISL1 ITLN2 JPH1 KRABD3 KYNU LOXL3 LPAR3 LRATD2 LZTFL1 MAGEA4 MAGEC1 MAL2 MAP2 MATN2 MEGF10 MERTK MFAP2 MGMT MROH2B MRPL11 MT1F MX1 MYL10 NCAM1 NECTIN1 NNMT NOP16 NPR2 NTM NTS OLIG2 PCDHB2 PDZRN3 PHACTR3 PIGZ PKNOX2 PLA1A PLAAT1 PLPP2 PLTP POP1 PPARGC1B PRKCB PRKG2 PRRX2 PSD3 PTPRR PUS3 PYCARD RIMKLA RSPH3 SEMA4D SEMA5A SERPINA3 SH3GL2 SLC16A3 SLC2A10 SLC35F2 SMO SORL1 ST6GALNAC3 ST6GALNAC4 STAT5A STEAP3 STK32B STOX2 STRBP SYK TACC2 TENT5C TFPI2 TLCD5 TMEFF2 TMEM163 TMSB15A TWIST2 TYRP1 UBASH3B VAMP8 VSTM2B ZNF280A ZNF671
Column: oncotarget-05-0264-s002.xls-rank_down_foxp3_symb-Supplementary_Table_2_Genes_significantly_differentially_expressed_between_the_SK-MEL-28-FOXP3_and_SK-MEL-28-EV_clones
Caption: between the two groups when the percentage of false positives was limited to 5% (**Supplementary Table 2**)

Paper: PMC3960207
